Paper: PMC8224996
Gene lists read by software from the paper's tables and supplementary files (Rummagene). Names were converted to human gene symbols, whatever the organism studied; row order is not kept.

Column: 40815_2021_Article_1119.nxml--Factor
Caption: SMSCMGMCOITRDLESP
Genes (5): CASK, EDAR, GPR180, SMS, SPESP1
